Source: Rummagene, which extracts columns of genes from supplementary tables. Genes are given as human symbols even where the study used another organism, and not in the table's order.

Genes (24): CAMP CXCL8 CXCR2 EEF1A1 HIRA HMGA1 HMGA2 IGF1 IGF2 IGF2R IGFBP3 IGFBP5 IGFBP7 IL1A IL6 MACROH2A1 MACROH2A2 MMP3 PML SERPINE1 STMN1 TCEAL1 TGFB1 WNT2
Column: 1471-2164-11-532.nxml--Genes
Caption: (Figure 6A), corresponding to differential expression in two gene groups, 1 and 2 (Table **3**)  Gene groups responsible for clustering in peritoneal mesotheliomasEEF1A1IGF1IGF2IGFBP3IGFBP5IGFBP7CXCR2PAI1STMN1TGFB1

Genes (8): CAMP CXCL8 CXCR2 EEF1A1 IGF2R IL1A IL6 WNT2
Column: 1471-2164-11-532.nxml--Gene_Group_1

Genes (10): CXCR2 EEF1A1 IGF1 IGF2 IGFBP3 IGFBP5 IGFBP7 SERPINE1 STMN1 TGFB1
Column: 1471-2164-11-532.nxml--Gene_Group_2

Paper: PMC3091681
